Paper: PMC11030795
Gene lists read by software from the paper's tables and supplementary files (Rummagene). Names were converted to human gene symbols, whatever the organism studied; row order is not kept.

Column: mmc2.xlsx-B_Mouse_Antibody_Information-Antibody
Genes (31): CCR7 CD163 CD19 CD27 CD274 CD4 CD44 CD5 CD69 CD86 CXCL10 CXCR3 FOXP3 ICOS IL10 IRF8 ITGAE KIT KLRC1 KLRG1 MRC1 PDPN PECAM1 PTPRC SELL SIGLEC1 TCF7 TFRC THY1 TYRP1 VCAM1
